Paper: PMC5482757
Source: Rummagene, which extracts columns of genes from supplementary tables. Genes are given as human symbols even where the study used another organism, and not in the table's order.

Column: v1.xml-Table_1-Component
Genes (5): PTEN, RPS6KB1, TSC2, AKT1, TSC1
